Paper: PMC2879628
Source: Rummagene, which extracts columns of genes from supplementary tables. Genes are given as human symbols even where the study used another organism, and not in the table's order.

Column: v1.xml-Table_1-Gene_Symbol
Genes (5): DRD2 SLC6A3 IL10 BDNF CYP2A6
